Paper: PMC6303871
Gene lists read by software from the paper's tables and supplementary files (Rummagene). Names were converted to human gene symbols, whatever the organism studied; row order is not kept.

Column: 13024_2018_297_MOESM6_ESM.xlsx-Sheet1-IDE1_versus_fetal_and_adult_microglia; 13024_2018_297_MOESM6_ESM.xlsx-Sheet1-Unnamed_2; 13024_2018_297_MOESM6_ESM.xlsx-Sheet1-IDE1_versus_TGFB_iPS-microglia; 13024_2018_297_MOESM6_ESM.xlsx-Sheet1-Unnamed_6
Caption: fetal and adult microglia, and other cell types, we generated a correlation matrix (Fig. **6**)  Table S4. Differential expression analysis comparing IDE-treated microglia to TGFB control microglia or fetal and adult cultured microglia. (XLSX 11597 kb)
Genes (1074): A4GALT, AANAT, ABCB1, ABCB6, ABCD2, ABLIM1, ABLIM3, ABO, ACAP1, ACOX2, ACSM5, ACY3, ADAM11, ADAM19, ADAM33, ADAM8, ADAMTS10, ADAMTS15, ADAMTS17, ADAMTS5, ADAMTSL2, ADAMTSL5, ADCY8, ADGRB1, ADGRE3, ADGRG1, ADGRG3, ADGRV1, ADM, ADRA2B, ADRA2C, AFAP1, AFAP1L1, AFF3, AK8, ALDH1A2, ALDH1A3, ALDH2, ALDH5A1, ALKAL2, ALOX15B, ALOX5, ALPL, ANK1, ANKRD55, ANXA3, AP1M2, APOB, APOC1, APOL4, AQP6, AQP9, ARHGAP23, ARHGEF35, ARHGEF4, ARMC9, ASB9, ASGR2, ATF3, ATP12A, ATP13A2, ATP1A4, ATP1B1, ATP2A3, ATP2B3, ATP2C2, ATP6V1C2, ATP9A, AUTS2, AVPR2, B3GNT6, B3GNT7, B4GALNT3, B9D1, BAALC, BANK1, BASP1, BATF, BCAM, BCL2A1, BCL6B, BCO2, BEND5, BIK, BIRC7, BLVRA, BLVRB, BMERB1, BMP10, BMP2, BMP4, BMP8A, BOC, BPI, BTLA, BTNL8, C16orf89, C1RL, C1S, C1orf115, C1orf116, C1orf162, C2, C20orf203, C2orf81, C9, CA5A, CA8, CACNA1G, CADM3, CAMK2A, CAMP, CAMSAP3, CAPN11, CASZ1, CBS, CCDC122, CCDC149, CCDC33, CCDC68, CCDC80, CCDC88C, CCL1, CCL13, CCL17, CCL23, CCL24, CCL8, CCR2, CCR6, CCR7, CCR9, CCRL2, CD101, CD164L2, CD1A, CD1C, CD1E, CD2, CD200R1, CD207, CD22, CD244, CD248, CD28, CD3D, CD3E, CD3G, CD5L, CD79B, CD99, CDA, CDC42EP1, CDC42EP5, CDH20, CDKN1C, CDKN2B, CDYL2, CEACAM3, CEACAM6, CELSR1, CERS1, CERS3, CES1, CETP, CFAP73, CFB, CHAD, CHCT1, CHIC1, CHIT1, CHMP4C, CHRNA3, CHRNB4, CHST8, CIITA, CILP2, CLCA2, CLDN1, CLDN11, CLDN16, CLDN9, CLEC10A, CLEC12A, CLEC12B, CLEC17A, CLEC4F, CLEC9A, CLIC3, CLNK, CLSTN3, CMBL, CMTM1, CMTM8, CMYA5, CNMD, CNN1, CNTFR, COBLL1, COL18A1, COL19A1, COL22A1, COL23A1, COL26A1, COL4A1, COL4A2, COL5A3, COL6A2, COLEC12, CORIN, CORO2B, COXFA4L2, CR1, CRABP2, CREB5, CRHBP, CRIM1, CRIP1, CRIP3, CRISPLD1, CRYBA4, CRYBG2, CRYGD, CSMD1, CSRNP3, CSRP2, CTDSPL, CUX2, CXADR, CXCL12, CXCR1, CXCR2, CXCR3, CXCR5, CXXC4, CYFIP2, CYP27A1, CYP46A1, CYP4F3, CYSLTR2, CYTL1, CYYR1, DAAM2, DACT3, DAGLA, DAPK2, DAPL1, DBN1, DCHS1, DCSTAMP, DDIT4L, DDX3Y, DEGS2, DENND1B, DEPP1, DEUP1, DGKG, DHRS9, DIO2, DIP2C, DIRAS1, DKK3, DLC1, DLGAP1, DLX3, DNAH8, DNASE1L3, DNASE2B, DNMBP, DNMT3B, DOCK3, DOCK6, DQX1, DRAXIN, DSP, DUSP19, DUSP29, EBI3, ECM1, EFR3B, EGF, EGFL7, EGFR, EHD1, EHF, EIF1AY, ELFN1, ELOVL3, ELOVL6, EMID1, EML1, EMP2, ENHO, ENPP1, ENPP4, ENTPD8, ENTREP2, EPCAM, EPHA2, EPHX1, EPOR, EPS8L2, EPS8L3, ERBB3, ERG, ERICH2, ESAM, ETV3L, EXTL1, EYA2, F13A1, F2RL3, FA2H, FABP3, FABP4, FAIM2, FAM124B, FAM167A, FAM167B, FAM178B, FAM20A, FAM43A, FAM81A, FAM86B1, FAM86B2, FBLN1, FBP1, FBXL16, FBXO15, FBXO17, FBXO2, FBXO32, FCER1A, FCER2, FCMR, FCN1, FCRL1, FCRL2, FCRL4, FEZ1, FFAR3, FGFR1, FGR, FHDC1, FHIP1A, FHL2, FILIP1L, FKBP1B, FLRT2, FLT3, FOLR2, FOLR3, FPR3, FSD2, FST, FSTL4, FUT7, FXYD2, FXYD6, G6PC1, GABBR1, GABRD, GABRE, GABRG2, GAD1, GAL, GALNT18, GAREM2, GAS1, GATA4, GCNT2, GCNT3, GCOM1, GDA, GDF15, GDNF, GFI1, GGT5, GIPR, GJC2, GKN2, GLDN, GLI3, GLS2, GLT1D1, GMPR, GNAO1, GOLGA7B, GOLGA8B, GOLGA8K, GP1BA, GPA33, GPC1, GPC3, GPC5, GPD1, GPER1, GPR142, GPR143, GPR146, GPR150, GPR18, GPR33, GPR39, GPR55, GPRC5A, GPRC5B, GRAMD2A, GRAP2, GRAPL, GRB10, GRIN1, GRM2, GRTP1, GSDMA, GULP1, GYG2, GYPC, H2BC14, HAPLN3, HAPLN4, HBE1, HBG2, HCRTR2, HECW2, HGD, HGF, HGFAC, HHLA2, HIP1, HLA-DQA2, HLA-DQB2, HLA-G, HMSD, HOOK1, HOPX, HOXB6, HP, HPDL, HPGD, HPN, HPSE, HR, HRH1, HRK, HS3ST2, HSD11B1, HSD3B7, HTR2B, HTR2C, HTR6, HTRA4, ICAM3, ID1, ID3, IDO2, IFNL1, IGF2BP2, IGFBP4, IGFBP5, IGFBPL1, IGSF21, IL12B, IL12RB2, IL15RA, IL18, IL18R1, IL18RAP, IL1A, IL1R1, IL1R2, IL24, IL2RA, IL32, IL40, ILDR2, INKA1, INSC, IRF4, ISM1, ITGA11, ITGA2B, ITGA3, ITGA9, ITGB6, ITGB7, ITGBL1, ITM2A, ITPR3, JAML, JAZF1, JCHAIN, JHY, JMJD7-PLA2G4B, KANK1, KAZN, KBTBD13, KCNA5, KCNE5, KCNIP3, KCNJ5, KCNK10, KCNMA1, KCNMB1, KCNQ5, KCTD15, KDM5D, KIAA0040, KIAA1614, KIAA1671, KIF12, KIF21A, KIF25, KIF26A, KIF5C, KIRREL1, KIRREL3, KIT, KLC3, KLF12, KLF15, KLF17, KLF8, KLHDC8B, KLHDC9, KLK4, KLRC4, KLRC4-KLRK1, KLRF1, KNDC1, KRT18, KRT79, KRT8, KY, LAMB1, LAMP3, LAYN, LCK, LDB2, LDHAL6B, LDLRAD2, LDOC1, LGALSL, LGI2, LGMN, LHX2, LILRA1, LILRA2, LILRA5, LILRB4, LILRB5, LINGO1, LIPA, LMO7, LNX1, LOX, LPAR3, LRFN1, LRP5, LRRC1, LRRC10B, LRRC32, LRRC36, LRRC39, LRRC75A, LRTM2, LTB, LTBP1, LUM, LURAP1, LY75, LYNX1, LYPD5, LYVE1, MAEL, MAG, MAGEA4, MAMDC2, MANEAL, MAPK13, MARVELD2, MATK, MB, MBOAT2, MCEMP1, MEIS2, MEX3B, MFAP2, MGAT3, MID2, MLXIPL, MMP1, MMP10, MMP13, MMP19, MMP2, MMRN2, MOCOS, MPO, MPP7, MPZL2, MPZL3, MRC1, MRC2, MS4A3, MST1R, MSX2, MTSS1, MTSS2, MTUS2, MUC13, MUC19, MYBPC1, MYBPC2, MYEF2, MYL9, MYLK2, MYLK3, MYO18B, MYO1E, MYO1G, MYO3B, MYO5C, MYO7A, MYOZ2, MYZAP, N4BP3, NAGS, NALF2, NBPF3, NCAM1, NCMAP, NDRG1, NDRG2, NECAB2, NECTIN3, NEGR1, NES, NEURL1, NEURL1B, NFE2, NFIX, NHSL3, NIBAN1, NID1, NID2, NLGN4X, NLGN4Y, NMRK2, NMUR1, NOS3, NOTCH3, NOTCH4, NOVA2, NPAS2, NPM2, NPPC, NPR2, NPTX2, NPY, NR4A1, NR4A2, NRAP, NRCAM, NRG1, NRG4, NRIP3, NRP2, NTRK1, OAF, OCA2, OCSTAMP, OLFM4, OSGIN1, OSMR, OTOA, OVOL1, P2RX6, P2RY10, P4HA3, PADI2, PADI4, PAQR5, PARM1, PATJ, PCBP4, PCDH12, PCDH18, PCDHB15, PCDHB16, PCDHGB2, PCNX2, PCP2, PCSK6, PDGFB, PDGFD, PDGFRA, PDK4, PDLIM1, PDLIM4, PDYN, PEG10, PENK, PERP, PF4, PGA3, PGA5, PGCKA1, PHGDH, PHYHIP, PI16, PID1, PIEZO2, PITPNM3, PKIB, PKP2, PLAC8, PLCD4, PLCH1, PLEKHA5, PLEKHA6, PLEKHA7, PLEKHG5, PLEKHH1, PLIN4, PLOD2, PLTP, PLVAP, PLXNB1, PMFBP1, POTEF, PPARG, PPBP, PPEF1, PPM1E, PPM1J, PPP1R13L, PPP1R9A, PRAC2, PRDM8, PREX2, PRICKLE2, PRKACB, PRKAR2B, PRKCZ, PROC, PROX1, PRR15, PRR5, PRSS16, PRSS8, PSCA, PTGDR2, PTGER3, PTGES3L, PTGES3L-AARSD1, PTGIR, PTGS2, PTPN13, PTPN14, PTPRCAP, PTPRN2, PYGL, PYGO1, PYHIN1, PYY, QNG1, RAB11FIP4, RAB17, RAB27B, RAB33A, RAB38, RAB39B, RAMP1, RAMP2, RAPGEF3, RAPGEF4, RARRES1, RASD2, RASGRP2, RASL11B, RASL12, RASSF10, RBM46, RBMS3, RBP7, RBPMS, RCAN3, RCOR2, REEP1, REG4, REM2, RET, RETN, RGCC, RGS16, RGS18, RGS20, RGS4, RGS6, RHBDF1, RHBDL3, RHEX, RHOD, RHOH, RHOJ, RHPN2, RIPOR2, RNASE10, RND3, RNF128, RNF43, RPS4Y1, RPS6KA6, RTN4RL1, RUFY4, RUNX1T1, S100A10, S100A12, S100A6, S100A8, S1PR1, SACK1B, SAMD11, SAMD4A, SARDH, SCG3, SCIN, SCN1B, SCN4B, SCN5A, SCRT2, SCUBE2, SDC3, SDK2, SEC14L2, SELENOP, SELENOV, SELP, SEMA3C, SEMA4C, SEMA4G, SEMA5A, SEMA6A, SEMA6D, SERPINC1, SERPIND1, SERPINE1, SFTPD, SGIP1, SGSM1, SH3BP4, SH3RF2, SH3RF3, SHANK3, SHISA4, SHISA7, SHISAL2A, SHOX2, SIGLEC6, SKIL, SLA2, SLAMF6, SLAMF9, SLC12A3, SLC12A8, SLC16A14, SLC16A6, SLC16A8, SLC18A2, SLC1A3, SLC22A16, SLC28A1, SLC28A3, SLC2A1, SLC2A14, SLC2A9, SLC30A2, SLC30A3, SLC30A8, SLC38A1, SLC38A6, SLC39A12, SLC43A1, SLC44A3, SLC46A2, SLC4A3, SLC52A1, SLC5A10, SLC6A11, SLC6A7, SLC9A9, SLCO4A1, SLCO4C1, SLIT3, SLITRK4, SLPI, SMAD3, SMAD6, SMAD7, SMARCD3, SMIM3, SMIM35, SMPDL3B, SMTNL2, SNCAIP, SNCG, SORBS3, SORCS2, SOX8, SPARC, SPATS1, SPEG, SPIB, SPINK6, SPMIP8, SPN, SPNS3, SPOCD1, SPOCK1, SPON1, SPON2, SPRY4, SRCIN1, SRPX2, SSC5D, ST14, ST8SIA1, STAC2, STC2, STK17A, STK17B, STK32B, STUM, STYK1, SULF1, SULF2, SULT1A1, SYN2, SYNDIG1, SYNDIG1L, SYNPO2L, SYPL2, SYT1, SYT15, SYT4, SYTL1, TAC4, TACSTD2, TAFA3, TANC1, TBATA, TBC1D10C, TBX10, TBX21, TBXA2R, TCF7, TCHH, TEAD1, TENM4, TES, TET1, TFAP2C, TGM5, THBS1, THBS2, THRB, TIE1, TIMP3, TIMP4, TJP1, TJP3, TLCD2, TLCD3A, TLE6, TLR10, TMC1, TMCC2, TMCC3, TMEM140, TMEM158, TMEM191B, TMEM200A, TMEM204, TMEM221, TMEM236, TMEM37, TMEM45A, TMEM8B, TMEM92, TMSB4Y, TMT1B, TMTC2, TNC, TNF, TNFRSF11A, TNFRSF11B, TNFRSF25, TNFRSF9, TNFSF11, TNFSF14, TNFSF18, TNFSF8, TNK1, TNNT1, TNS1, TOX, TPBGL, TREML2, TRIB3, TRIM36, TRIM47, TRIM50, TRIM54, TRIM72, TRO, TRPC6, TRPM1, TRPM8, TSGA10IP, TSPAN10, TSPAN11, TSPAN18, TSPAN4, TSSK3, TTC28, TTC29, TUBB3, TULP2, TXNIP, UBD, UNC13A, USH1G, USP2, USP44, USP9Y, UTF1, UTY, VCAM1, VENTX, VNN1, VSIG4, VSNL1, VTN, VWF, WDR86, WFDC1, WIPF3, WNK2, WNT10B, WNT11, WNT7B, WWC1, WWTR1, XK, XKR4, XKRX, YBX2, ZBTB7C, ZCCHC12, ZDHHC19, ZDHHC23, ZEB1, ZFHX4, ZFP37, ZFY, ZFYVE9, ZNF366, ZNF395, ZNF462, ZNF578, ZNF69, ZNF704, ZYG11A
